Gene lists read by software from the paper's tables and supplementary files (Rummagene). Names were converted to human gene symbols, whatever the organism studied; row order is not kept.

Genes (321): PHLDA1 RPS3A MTSS2 EEF2 AGAP1 CXXC4 MMD ARC DNM3 KAT7 RPS5 PHLPP1 STK10 DAP3 PEG3 GPC2 SLIT1 HIPK2 H2AC25 LRRTM2 SLC25A6 ANKRD20A1 RPL13 PTPRD WNT7B HAS2 CCND1 GRIA2 KIF21B MRPL9 PLPPR1 CEP170 PCDHGC4 BRINP3 NUDT11 MMP16 GLCCI1 PLAT ZNF664 DPYSL4 RNF144A KIF1A NTRK3 ZNF107 ELMO1 RPL23A SLC4A7 CCT6A PMP2 ZNF611 RPS10 BZW2 POM121C GPR137B KCNQ2 PSD3 SCRG1 KLHL5 ASTN1 PHF12 TOMM20 KDM5B VANGL2 TCEAL2 DUSP10 RPL18A RPS18 CASK MYADM GAL3ST4 RPL14 TTYH1 MAP4K5 MCM7 MAML2 GAB2 SREBF2 ZNF277 KIAA1549 TIMM9 AKAP6 TNR KANSL1 FAM110B CDH10 VMA21 PDE4D SLITRK3 JAG1 GPR161 ENO2 ANKS1B STMN4 PDGFRA SCG3 FSCN1 OPCML TRIM24 FBN3 KBTBD2 ODC1 MDGA2 PXDC1 CTIF NKX2-2 SLC38A1 SORCS3 H1-4 FIP1L1 SV2A PCDH15 COL11A1 APOD MAP3K1 DOCK4 SEMA3E EEF1G IPO9 TIMP4 RGMB KIZ NLGN2 SOX10 KLF12 BCAN PLLP SEMA5A PTP4A1 SALL3 CEP95 PACC1 CAV2 BAMBI ATP1B1 RPL37 TACC2 EIF3H PCDHGC3 ZDHHC20 EP300 BAIAP2 SOX6 TP53BP2 ZCCHC24 SSR2 PCNX2 SMARCA4 COL9A1 BCHE NSA2 RACK1 DPP6 TRIO PFKP B4GALNT1 PEAK1 YWHAG CSPG5 TMSB10 HNRNPA1L2 RPS20 RPL6 IDS UNK ZKSCAN1 RPL30 CADM3 MET RPL17 TMEM18 RPS8 CSGALNACT1 FLOT2 ZDHHC11 EIF3L SYT1 CLIP2 PROM1 ZNF462 RPL18 MEGF10 SRGAP2 ZNF92 IGF2BP3 KIF26B WDR26 SYT11 TSPYL2 OLIG1 ZDHHC22 TRAF4 CDKAL1 INPP5F CSMD3 NOVA1 FAM131B GAD1 AMOTL2 TMPO PCDH11X ANK3 ST7 COTL1 PDE4B CRKL FIBIN CTNND2 HMGA1 PODXL2 RPL36A CHST11 PCDH17 PLK2 RPL32 RAB31 CTHRC1 ILDR2 DNAJC1 REV3L RPL7A SMS WSCD1 COL20A1 BCAT1 GOLGA8A PLCB4 RPL27 TMSB15A RPS19 ST3GAL6 SLC35D4 KLHL7 SNX22 RPL24 RPS11 GOLM1 HNRNPA1 SATB2 RPL23 LITAF RPS21 PGAP1 BASP1 RPL39 TSPAN11 C1orf21 RPS17 GRIN2B RPS16 RPS15A AGRN KPNA2 NTM SCFD2 RPS6KL1 RPS6 ARHGEF2 LHFPL3 ZMYND8 EIF4B TAGLN3 RPL29 DNAJB5 KANK1 RPL5 ADGRB1 TMEM178B NOTCH1 TNFRSF10B THOC5 B3GAT1 RPSA MAGI2 AEN ATP2B4 RPL26 MACROH2A2 RPL4 GPR155 DISC1 PAG1 NCALD RPL10 EPN2 MYT1 SFT2D2 DDX24 TMOD2 DNMT3A ZNF281 RAB3GAP2 LRRK2 INAVA PCDHB2 VXN ACAP3 LSAMP DDX41 MXD1 CLIP3 CHRM3 CREBRF GPR82 ATP1A3 TTL ARL4A INF2 ADAR FOXRED2 DTX2 SPRY4 TCAF1 TUBB4A XYLT1 SHMT2 CCND2 SCN1A TRIB2 MED13L RPL10A UCHL1
Column: 41467_2022_32448_MOESM5_ESM.xlsx-PROM1__markers-Unnamed_0
Caption: Prominin-**1**  Supplementary Data 1

Genes (96): H3-3B ADA2 TMSB4X SORBS1 NNAT ARL2 BAZ2B B2M TMT1A BORCS7 AXL RETREG2 TOB1 MSI1 CTSD ASPH ATP1A2 PHYHD1 APP LRP1 TMEM205 CD63 VIM PAM SOD1 GNG5 TMEM59 DNAJC3 SLC48A1 AASS STAT3 TRAM2 MAP4 CTSA GNAS SPARC ATP6AP2 SLC35F1 CST3 DST NDRG2 ITM2B GRN NOTCH2 PIGQ CDC42SE2 C1RL P2RX7 SLC1A3 ARHGAP1 SP100 HSPB1 WASF2 SPATS2L TNK2 CPT1A ARHGAP5 ACTN4 PLIN3 NFE2L2 CLU HLA-E PON2 CEP126 ATP1B2 HMGN2 CNN3 STOM CHPF NFIX CD82 CADM1 SUB1 SRI ANAPC16 SAT1 RHOC PRDX1 POLR2L PTPN14 MSN HMGB1 MED29 CALR SNX3 PDCD4 LAPTM4A NFIC CHD3 TMEM50B ARL6IP5 PLXNB2 FTH1 GPR37L1 CD81 SLC16A4
Column: 41467_2022_32448_MOESM5_ESM.xlsx-PROM1-_markers-Unnamed_0
Caption: Prominin-**1**  Supplementary Data 1

Genes (56): SPAG9 ABCD4 KLHDC8A CIRBP PHLDB1 ATP1B2 NCOR2 MBNL2 FNIP1 OS9 UBR2 DNAAF9 MAPK8IP3 KIDINS220 EGR1 KLHL24 EEF1A1 GLG1 CCNL2 CREBRF SPTAN1 SEMA6D GOLGB1 MED13L MAGED2 H2AC25 IDS SERINC1 RUFY3 GABARAPL1 POLD4 ABCA1 DST IGF1R SGSM2 CLIP3 ATP1A2 GRIPAP1 DDR1 UBE2H WDR59 CALCOCO1 TSPYL2 PSAP MXD4 NFAT5 LRP1 PLXNB3 DTNA WSB1 PLD3 STAT3 FTL KDM5B FGFR1 TOM1L2
Column: 41467_2022_32448_MOESM6_ESM.xlsx-non-cycling_markers-Unnamed_0
Caption: Prominin-1 positive (PROM1+) cells are considered tumor-initiating cells10 characterized by resistance to radiation11 and chemotherapy1**2**  Supplementary Data 2

Genes (183): VBP1 SNRPA1 NCAPH2 NUCLEOLIN CDC123 UQCRC1 SKP2 HMGB3 SLC25A5 YWHAQ NOP56 CKAP5 TMEM106C HNRNPAB H2AZ2 PRKDC POLE3 ZNF331 ATP1B3 HMGB1 GINS4 CD320 GTF3A THOC3 MACROH2A1 DDX39A HMGN1 HSPD1 SKA1 CDK5RAP2 RFC2 SSRP1 SRPK1 ZNF714 EPB41L2 GGCT C1QBP FADS2 MCM7 SMC1A ACOT7 DNMT1 ANAPC11 HNRNPA3 SNRPB TMSB15A LSM4 MAZ RAD21 G3BP1 CSE1L KIF18B LSM3 TXN SKA2 DEK RBBP4 CKB TONSL WDR76 ORC6 FANCD2 CACYBP SRRT TCP1 TUBG1 EIF5A RHEB SLC43A3 COX5A PARP1 HDAC2 PPIA HMGN2 UQCRQ NUP50 MMS22L H2AZ1 RRM2 KIF5B NSD2 RNASEH2C TOMM5 ANP32A U2AF1 PSMC3 ANP32B FBLN1 SRSF2 PFN1 PAICS HDGF ARHGAP11A TRIP13 PSMD14 VDAC1 IDH2 XRCC2 CBX5 TUBB RNPS1 ZNF43 NDUFB6 HNRNPM STMN1 TUBA1B EIF4EBP1 PSMG2 ARL6IP1 STIP1 CEP135 SMC3 NUCKS1 ANP32E ECT2 TMPO TUBB4B SUPT16H KPNA2 FUS HNRNPR LSM7 GNG4 SNRPA BANF1 NOLC1 SAE1 RNF138 LBR PRR11 PIN1 HNRNPD PFN2 RAN PA2G4 LSM5 NME1 COX8A PRDX3 HNRNPA2B1 OLIG2 ZNF738 CLSPN HINT1 SNRPF ZNF100 PTMA NAE1 RPA1 NASP NUP62 BUB3 CENPN SRP9 POLD2 ASRGL1 LSM2 LMNB2 CMC2 RBMX SNRPD1 SIGMAR1 SF3A3 SNRNP40 RANBP1 EZH2 CCT5 UBE2V2 RBL1 PARK7 CYCS UFD1 CBX1 SIVA1 NUDT5 SET HSPE1 TCF12 HNRNPF RBBP7 SGO1 FDPS GLO1
Column: 41467_2022_32448_MOESM6_ESM.xlsx-cycling_markers-Unnamed_0
Caption: Prominin-1 positive (PROM1+) cells are considered tumor-initiating cells10 characterized by resistance to radiation11 and chemotherapy1**2**  Supplementary Data 2

Paper: PMC9378633
